Source: Rummagene, which extracts columns of genes from supplementary tables. Genes are given as human symbols even where the study used another organism, and not in the table's order.

Genes (7): COMT MC4R CYP2D6 DRD2 HTR1A HTR2C HTR2A
Column: behavsci-11-00097.nxml--Antipsychotic_Response
Caption: a relationship between dysfunctional CYP2D6 variants and antipsychotic-induced EPS, especially tardive dyskinesia (TD) [7,8,9,10,11,12,13,14,15,16,17,18,19,20,21] (**Table 1**)  Genetic biomarkers for antipsychotic response and adverse effectsGeneDRD2HTR1AHTR2ACOMTWeight GainHTR2CMC4RTardive DyskinesiaCYP2D6AgranulocytosisHLADQB1

Paper: PMC8301006
